Paper: PMC12261545
Source: Rummagene, which extracts columns of genes from supplementary tables. Genes are given as human symbols even where the study used another organism, and not in the table's order.

Column: 12916_2025_4226_MOESM1_ESM.xlsx-Table_S1-Abbreviation
Genes (23): ACTC1, ACTN2, BAG3, CSRP3, DES, DSP, FLNC, JPH2, LMNA, MYBPC3, MYH7, MYL2, MYL3, NEXN, PLN, RBM20, SCN5A, TNNC1, TNNI3, TNNT2, TPM1, TTN, VCL

Column: 12916_2025_4226_MOESM1_ESM.xlsx-Table_S14-Matching_genes
Genes (5): ACTN2, BAG3, FLNC, MYL2, TTN
